Source: Rummagene, which extracts columns of genes from supplementary tables. Genes are given as human symbols even where the study used another organism, and not in the table's order.

Genes (23): AR, ARID1A, BRCA1, BRCA2, CCND1, ERBB3, ESR1, FGFR3, KRAS, MTOR, MYCN, PDGFRA, PIK3CA, PMS2, PPP2R1A, PTEN, RNF43, ROS1, RUNX1, SMAD4, TCF7L2, TP53, TSC2
Column: 41598_2023_47740_MOESM3_ESM.xlsx-tissue_variant_allele_frequency-Unnamed_3
Caption: Supplementary Information 3

Paper: PMC10665396
